Source: Rummagene, which extracts columns of genes from supplementary tables. Genes are given as human symbols even where the study used another organism, and not in the table's order.

Genes (7): ATP2B3 BRIP1 ELF4 FANCD2 PIK3R1 RPL22 SMARCE1
Column: 13040_2018_Article_165.nxml--Oncogenes
Caption: been focused on the subset of the 28 enriched biclusters (see Table 2). Table **3**  Group of enriched biclusters related to cancer obtained with the (212)-simGIC fitness function for the GDS4794 datasetBRIP1CRTC1, KLF6PIK3R1FANCD2SMARCE1ATP2B3RPL22BLM, MSH2, REL, MYCEZH2, TFE3, ACSL6ELF4PALB2, TPR, NUP98, NUP214

Paper: PMC5872503
